Paper: PMC11940154
Gene lists read by software from the paper's tables and supplementary files (Rummagene). Names were converted to human gene symbols, whatever the organism studied; row order is not kept.

Column: cancers-17-00954.nxml-Table_1-Inhibitory_Molecule
Genes (10): BTLA, CD274, CD276, CTLA4, HAVCR2, IDO1, LAG3, PDCD1LG2, VSIR, VTCN1

Column: cancers-17-00954.nxml-Table_1-Unnamed_1
Genes (13): ADORA2A, ADORA2B, BTLA, CD274, CD276, CTLA4, HAVCR2, IDO1, LAG3, PDCD1, PDCD1LG2, VSIR, VTCN1
